Paper: PMC9277089
Source: Rummagene, which extracts columns of genes from supplementary tables. Genes are given as human symbols even where the study used another organism, and not in the table's order.

Column: Table9.XLSX-HR_vs_NR-gene_name
Caption: Click here for additional data file
Genes (21): SLC25A36, DCTN5, MUC2, DCTN2, SLC35E3, PDCD2, DHX58, HS6ST3, C2CD2, FBXW11, MCAM, PPP6R3, COX10, STX17, GGT1, NOVA1, LTBP4, PSMB4, WDR31, JAZF1, TXN

Column: Table9.XLSX-HW_vs_NW-gene_name
Caption: Click here for additional data file
Genes (13): DMBT1, MTHFD1, BPI, TMX1, ARPC5, NR4A2, GLDC, KCNH8, STIP1, SLCO4A1, RBM46, PTPRT, DNMBP

Column: Table9.XLSX-HR_vs_HW-gene_name
Caption: Click here for additional data file
Genes (14): AQP8, CBR1, TOB1, DNAH8, MYO9A, FOXN1, SI, GFM1, SLC16A13, SLC5A9, SUSD2, RRM2, TNIP1, SLC34A3

Column: Table9.XLSX-HR_vs_NW-gene_name
Caption: Click here for additional data file
Genes (10): SVEP1, ZNFX1, PDLIM4, STIP1, TIMP1, HYOU1, HSPE1, FOSL1, MMP12, RBM4

Column: Table9.XLSX-HW_vs_NR-gene_name
Caption: Click here for additional data file
Genes (41): NHP2, GMPS, SLCO4A1, NQO1, ZC3H15, UBE2D3, CCNB1IP1, MAOA, MANF, ICMT, PDIA5, FICD, CDC6, PPIL3, KRTCAP2, CISD2, SMCHD1, ENTPD4, SRSF1, KIF3A, ATAD2, HYOU1, NNT, HS2ST1, ARF4, PHGDH, SELENOF, FN1, NAMPT, HNRNPCL1, GMPPB, RSF1, HSPA5, PDIA6, MYG1, SRRM2, PNP, DNAAF3, RER1, PSAT1, CUBN
